Paper: PMC5796061
Source: Rummagene, which extracts columns of genes from supplementary tables. Genes are given as human symbols even where the study used another organism, and not in the table's order.

Column: ijms-19-00112.nxml--Oligos
Caption: (GAPDH). PCR primers used to amplify S1P1-5, IL-8, VEGF, and GAPDH are summarized in **Table 1**  DNA primers used for real-time PCRS1P1S1P2S1P3S1P4S1P5IL-8VEGFGAPDH
Genes (7): S1PR4, VEGFA, S1PR5, S1PR1, S1PR2, GAPDH, S1PR3
